Paper: PMC6431191 (part 4 of 5)
Source: Rummagene, which extracts columns of genes from supplementary tables. Genes are given as human symbols even where the study used another organism, and not in the table's order.

Column: pnas.1716314116.sd09.xlsx-Pre-eclampsia-Hugo_Symbol
Genes (1225): AADACL4 AAMDC AASDH ABCA1 ABCA3 ABCA7 ABCC10 ABCC3 ABCD4 ABHD2 ABLIM2 ABR ACAA2 ACACA ACADSB ACAN ACOT13 ACVR1C ADAM10 ADAM12 ADAM22 ADAMTS10 ADAMTS16 ADAMTS17 ADAMTS19 ADAMTS20 ADAMTS3 ADAMTS5 ADAMTS6 ADAP1 ADCK1 ADCY7 ADGB ADGRB3 ADGRG3 ADGRL3 ADGRV1 ADORA1 ADORA3 ADTRP AGAP1 AGAP3 AGBL1 AGPAT4 AGPAT5 AHCTF1 AHCY AHDC1 AIDA AIMP2 AKAP7 AKR1C1 AKR1C4 ALDH7A1 ALK ALX4 AMPD1 AMPD2 AMTN AMY2B ANAPC4 ANKHD1 ANKRD18A ANKRD27 ANKRD49 ANKS4B ANO2 AOAH AOC1 AP3B2 AP3D1 APBA2 APBB1IP APBB3 APOO APTX ARHGAP17 ARHGAP26 ARHGAP42 ARHGAP45 ARHGAP6 ARHGEF10L ARHGEF12 ARHGEF15 ARHGEF3 ARHGEF37 ARL17B ARL6IP6 ARMC3 ARMC7 ARMCX4 ARMH1 ART4 ASAP1 ASB18 ASB3 ASIC2 ASPHD2 ASTN2 ATP10A ATP10B ATP2B2 ATP6V0D1 ATP6V1B1 ATP8A2 ATXN1 ATXN7L1 AUH AUTS2 B4GALNT3 B4GALT1 B4GALT7 BAIAP2 BCAS2 BCL2L14 BCOR BEAN1 BEND7 BEST3 BLK BMP6 BNC2 BPIFA3 BPIFC BRD2 BRINP1 BRSK1 C10orf90 C14orf180 C16orf90 C1orf105 C1orf174 C22orf42 C4orf51 C6 C6orf15 C8orf34 C9orf85 CABLES1 CACNA1A CACNA1D CACNA1F CACNA2D4 CACNG4 CACTIN CADM2 CADM4 CADPS CAMK1D CAMK2A CAMKK1 CAMTA1 CAPN13 CAPN14 CARD6 CATSPERE CATSPERQ CAVIN4 CBFB CBLN4 CBX7 CCDC102B CCDC148 CCDC171 CCDC200 CCDC30 CCDC33 CCDC39 CCDC88C CCNB1 CCR4 CCSER1 CD101 CD180 CD1A CD36 CD82 CD99L2 CDC42EP1 CDH12 CDH13 CDH2 CDH20 CDH26 CDH4 CDHR3 CDIN1 CDK19 CDKAL1 CDKL1 CDKL3 CDS2 CELF2 CELSR1 CENPH CENPT CENPU CEP112 CEP78 CERS6 CES4A CES5A CFAP100 CFAP299 CFAP36 CFAP65 CFAP77 CFDP1 CFLAR CGNL1 CHAF1A CHCHD3 CHD1 CHD9 CHIT1 CHODL CHRM3 CHST11 CIMAP2 CIT CLASP1 CLASRP CLDN14 CLEC17A CLGN CLIC1 CLMN CLMP CLN5 CNBD2 CNGB1 CNIH3 CNNM1 CNTLN CNTN5 CNTN6 CNTNAP2 COBL COBLL1 COL16A1 COL22A1 COL26A1 COL28A1 COL5A1 COL5A2 COL8A2 COL9A1 COL9A3 COQ4 CORO2A CPA6 CPAP CPED1 CPNE4 CPNE8 CPO CPXM2 CRACD CREM CRLF2 CRYL1 CSDE1 CSMD1 CSMD2 CSNK1A1 CSRNP3 CTCF CTDSPL CTDSPL2 CTNNA2 CTNNA3 CTNNBL1 CTNND2 CTPS2 CTRL CWC27 CYB5R2 CYB5R4 CYP11A1 CYP27C1 CYP2A7 CYP4F12 DAAM2 DAB1 DARS2 DCAF8L2 DCC DDAH1 DDAH2 DDRGK1 DDX3X DECR2 DEFB127 DEFB128 DENND1A DENND2C DENND3 DGKD DGKK DHCR24 DHX57 DIAPH2 DIO2 DLG2 DLGAP3 DMD DNAH11 DNAH5 DNAH7 DNAH8 DNAJA1 DNAJB6 DNAJC25 DNAJC25-GNG10 DNAJC3 DOCK1 DOCK3 DPH6 DPP10 DPP6 DPY30 DSE DYNLRB1 DZIP1 DZIP3 EBF1 ECE1 ECPAS ECRG4 EDAR EDC4 EDIL3 EFCAB11 EGFLAM EGLN1 EGR2 EIF2AK1 EIF2B5 ELFN1 ELP6 ENPP3 ENTREP2 EPAS1 EPB41L3 EPCAM EPDR1 EPHA4 EPHB1 EPHB2 EPHB3 EPO EPSTI1 ERBB4 ERC2 ERCC1 ERG ERICH6B ERMN ESR1 ETFA EXOC6 EXOC6B EYS F11R F13A1 FAM110B FAM135A FAM135B FAM13C FAM167A FAM184A FAM199X FAM241A FAM3C FAR2 FARS2 FAT4 FBLN1 FBN1 FBXL20 FBXL8 FDXR FER FGD2 FGD4 FGF12 FGF13 FGGY FHIT FHL1 FIP1L1 FIRRM FKBP1A FKBP5 FLNA FLT4 FMN2 FMNL3 FNIP2 FOSB FOSL2 FOXN3 FOXP1 FRMD4A FRMD5 FRMD7 FSHR FXR1 FYB2 FYN GAB2 GABBR2 GABPB1 GABRB1 GABRG3 GADL1 GAL GALNT13 GALNT18 GALNT2 GAS7 GATB GCNT2 GDF15 GEMIN6 GFOD1 GFOD2 GFRA2 GINS2 GLI1 GLI2 GLIS3 GLRB GMDS GMEB2 GMNN GMPS GNAO1 GNAS GNGT1 GNPTAB GOLGA8A GOLT1B GPBP1L1 GPC5 GPC6 GPR158 GPR75-ASB3 GPRC5D GPSM1 GPX5 GPX6 GRAMD2B GRHL2 GRHL3 GRID1 GRIK1 GRIK2 GRIK5 GRIN2B GRIP1 GRM7 GRM8 GSS GSTCD GTF2H4 GUCY2C H2BC5 H3C6 H4C7 HADH HAUS7 HCAR2 HEBP1 HECW2 HENMT1 HGFAC HHLA1 HLA-DMB HMCN1 HMGB1 HNRNPUL1 HPN HPSE2 HS6ST3 HSD17B2 HSD17B3 HSD3B1 HSPA8 HYDIN ICE2 IFFO2 IFI44 IFT140 IFT38 IGFBP2 IGFN1 IGLON5 IGSF10 IL17B IL1RAP IL36R INF2 INSC INSL4 INTS8 IPCEF1 IQCF1 IQCF3 IQCK IRAG2 ITGA1 ITGA11 ITGAM ITGB8 ITPRID1 JADE3 JAK3 KANK1 KAZN KCNA2 KCNAB1 KCNC4 KCNH1 KCNH8 KCNJ12 KCNJ6 KCNK12 KCNK13 KCNMB3 KCNS3 KCNV2 KDELR1 KDM2B KDR KIAA1217 KIF16B KIF1A KIF26B KIF4B KIF5C KIF6 KIFAP3 KIR3DL2 KLF13 KLHL27 KMT2C KRT25 KRT26 KRTAP2-2 KSR2 KYNU L2HGDH LAD1 LAMA3 LAMC1 LAMP3 LARGE1 LARP1 LBH LCE2B LCN1 LDLR LDLRAD3 LDLRAP1 LEF1 LEKR1 LGR5 LHFPL3 LILRA1 LIMCH1 LINGO4 LMNTD1 LMX1B LPIN1 LPXN LRIG1 LRMDA LRP1 LRP1B LRRC27 LRRC49 LRRN1 LRRN2 LSAMP LSM2 LSP1 LURAP1L LYSMD3 MACF1 MACROD2 MAEA MAGOHB MAML2 MAML3 MAN1A1 MANBA MAP1LC3A MAP2 MAP2K3 MAP3K14 MAP3K21 MAPK10 MARK1 MAX MBP MCF2 MCM9 MDGA1 MECOM MED12L MED13L MEF2A MEGF11 MEIS1 MEPE METTL17 METTL3 MGST1 MICALL2 MICB MMP17 MMP20 MMP26 MOG MPP4 MPP7 MREG MROH2B MROH5 MROH9 MSH2 MSH6 MSI2 MSRA MT-CO2 MTHFD2L MTMR10 MTMR7 MTREX MTSS1 MUSK MYCBP2 MYH13 MYH15 MYH7 MYLK MYLK4 MYO15B MYO1E MYO5B MYT1L NAA40 NAALADL2 NACC2 NALCN NAPB NAV2 NBEA NBPF1 NCALD NCAN NCF2 NCK2 NCKAP5 NCOA1 NCOR2 NCR3LG1 NDST4 NDUFB3 NEBL NECAB1 NEGR1 NELL1 NFATC2 NFATC3 NFIA NFIB NFIX NHEJ1 NHS NIN NIPAL3 NIPBL NKAIN2 NKAIN4 NKD2 NKX1-1 NKX6-2 NLGN1 NLRP13 NLRP9 NMBR NOTCH1 NPAS3 NPDC1 NPR3 NPSR1 NR3C2 NRAS NRG1 NRG3 NRXN3 NT5C2 NTMT1 NTN1 NTNG1 NTNG2 NTRK2 NTSR1 NUB1 NUP153 NUP205 NUP210 NVL NXPE1 OAZ3 OBI1 OLFML1 OPRM1 OR5B17 OR5B3 OR8B12 OR8D2 OR9Q1 OSBPL10 OSBPL6 P3H2 P4HA3 PACSIN2 PADI1 PAIP2 PAK2 PALLD PALM2AKAP2 PAM PAPSS2 PARD3 PARD3B PARVB PAX7 PBX1 PCCB PCDH15 PCDH9 PCDHA13 PCDHA6 PCDHA9 PCDHB11 PCDHB3 PCDHGA1 PCNX2 PCYT1B PDE11A PDE1A PDE2A PDE3A PDE4D PDE4DIP PDE7A PDE7B PDGFRB PDGFRL PDLIM1 PDPN PDZRN3 PEDS1-UBE2V1 PFKFB3 PFKP PGAP1 PGAP2 PGM1 PGM5 PGR PGS1 PHACTR1 PHACTR3 PHAF1 PHEX PHF14 PHF20 PHF6 PHLDB3 PHLPP1 PIGZ PIK3CA PIRT PITRM1 PKHD1 PKNOX2 PLA2G4C PLCD3 PLCG2 PLCH1 PLCL1 PLCXD2 PLCXD3 PLEKHA5 PLEKHA7 PLEKHG3 PLEKHG6 PLIN2 PLPP1 PLPP4 PLSCR4 PLXDC1 PLXNA2 PNKD POF1B POU2F2 PPARGC1A PPFIBP2 PPIP5K2 PPM1H PPM1N PPP1R12C PPP2R2C PRAME PRDM16 PRDM2 PREX1 PRICKLE1 PRIM2 PRIMA1 PRKAG2 PRKCA PRKCB PRKCH PRKG1 PRKN PRMT7 PRPF40A PRSS12 PRTFDC1 PRUNE2 PSG6 PSG8 PSME4 PSORS1C1 PTBP2 PTGFRN PTK2B PTP4A3 PTPN23 PTPRD PTPRG PTPRM PUM2 PXYLP1 PYROXD1 RAB11FIP3 RAB3C RAB6A RABGAP1L RAD51B RALGDS RANBP10 RANBP17 RAP1GDS1 RARB RASGRF2 RASGRP3 RASSF5 RASSF6 RBBP8 RBFOX1 RBFOX3 RBM15 RBM15B RBM20 RBM33 RBM34 RBM39 RBMS1 RBMS3 RCAN2 RCAN3 RCOR1 RDH10 RECQL RELN RFTN1 RGMA RGS6 RGS7 RHOH RIGI RIMBP2 RIMS1 RIMS3 RIOK1 RIPOR1 RIPOR2 RNASE2 RNASE3 RNF125 RNF13 RNF44 RNLS ROBO1 ROBO2 ROR2 RORA RORC RP1L1 RPLP1 RPS6KA2 RSPO2 RSU1 RTL1 RTN4R RTTN RXRA RYR2 S100A5 SACK1B SAPCD2 SASH1 SBF2 SCAF8 SCAND3 SCFD2 SCG5 SCGN SCML4 SCYL3 SDK1 SDK2 SEC24D SEMA3A SEMA5A SENP5 SERINC5 SERP2 SETBP1 SETD3 SEZ6L SFRP1 SFT2D1 SFTA2 SGCD SGPP2 SH2B2 SH3D19 SH3GL2 SH3GLB1 SH3PXD2A SH3PXD2B SH3RF2 SHB SHISA6 SHISAL1 SIAH3 SIDT1 SIGLEC15 SIKE1 SIL1 SIRPA SKIC3 SLC12A3 SLC12A4 SLC13A5 SLC14A2 SLC15A1 SLC16A4 SLC16A5 SLC16A9 SLC1A1 SLC1A2 SLC1A3 SLC22A10 SLC22A14 SLC24A3 SLC25A13 SLC25A23 SLC25A53 SLC26A8 SLC27A2 SLC29A3 SLC2A14 SLC2A3 SLC30A6 SLC38A11 SLC38A4 SLC39A11 SLC41A2 SLC47A1 SLC4A10 SLC4A9 SLC5A7 SLC6A18 SLC6A2 SLC7A6 SLC7A6OS SLC8A3 SLC9A5 SLC9A9 SLCO3A1 SLCO5A1 SLIRP SMAD3 SMAD5 SMAD7 SMAP1 SMARCA1 SMG7 SMIM13 SMOC1 SMU1 SMYD2 SMYD3 SNAPC1 SNAPC3 SNCAIP SNUPN SNW1 SNX13 SNX29 SORCS2 SORCS3 SORD SOS2 SOX5 SPATA6 SPC24 SPEF2 SPHKAP SPIN1 SPMIP2 SPMIP3 SPNS2 SPOCD1 SPOCK3 SPRN SPTLC3 SRGAP3 SRSF7 SSH2 SSUH2 ST6GAL1 ST6GALNAC3 ST7 ST8SIA2 STAU2 STK26 STK32B STK32C STOX2 STPG1 STX7 STXBP6 STYK1 SUCLG1 SULF1 SUMF1 SUPT3H SUSD6 SV2C SVIL SYN2 SYNPR SYT14 TAF4B TAFA1 TAFA5 TAPBP TASP1 TBC1D1 TBC1D10B TBC1D19 TBC1D2 TBC1D5 TBXA2R TCERG1L TCF7L1 TCF7L2 TDRD12 TDRD7 TDRKH TENM1 TENM2 TENM3 TENM4 TESMIN THEM5 THSD7B TIAM1 TIAM2 TIMM10B TJP2 TLK2 TMCO4 TMEFF1 TMEM108 TMEM117 TMEM132C TMEM132D TMEM160 TMEM163 TMEM170A TMEM212 TMEM247 TMEM266 TMEM35B TMEM43 TMEM86A TMSB15B TMTC3 TNFAIP2 TNFRSF19 TNFRSF8 TNIK TNN TNR TNS1 TNS3 TONSL TP63 TPCN2 TPK1 TPO TPPP TRABD2A TRAPPC9 TRDN TRHDE TRIM22 TRIM39-RPP21 TRIM40 TRIM5 TRMT44 TRPC6 TRPV3 TRUB2 TSEN15 TSHZ2 TSNARE1 TSPAN14 TSPAN18 TSPAN7 TSSC4 TTC39C TTC6 TTC7B TTLL12 TTLL7 TUBGCP5 TXNDC16 TXNIP TXNRD2 TYRP1 TYW1B UBE2F UBXN4 UCK1 UGGT2 UGT2A3 UMODL1 UNC13C UNC5D URI1 USP10 USP13 USP29 USP34 USP43 UVRAG VARS2 VAV2 VAX2 VCPKMT VDR VIT VMP1 VSIG10L VTI1A VXN WDFY1 WDR37 WDR70 WDSUB1 WHRN WNK1 WWC3 WWOX XDH XRCC2 XRN2 YEATS4 YWHAG ZBTB37 ZBTB8A ZC3H11D ZC3HC1 ZCCHC18 ZCCHC4 ZDHHC11 ZEB2 ZFC3H1 ZFP64 ZFP82 ZFPM1 ZFPM2 ZMIZ1 ZNF12 ZNF217 ZNF30 ZNF326 ZNF362 ZNF365 ZNF385D ZNF432 ZNF483 ZNF521 ZNF528 ZNF575 ZNF614 ZNF616 ZNF667 ZNF701 ZNF717 ZNF77 ZNF808 ZNF83 ZNF841

Column: pnas.1716314116.sd09.xlsx-Pre-eclampsia-HGNC_Previous_Symbols
Genes (313): AAMDC ABCA3 ABCD4 ACOT13 ADAP1 ADGB ADTRP AGAP1 AGAP3 AIDA AKR1C1 AKR1C4 ALDH7A1 APOO APTX ARL17B ARMCX4 ARMH1 ART4 ASAP1 ATP10A ATXN1 ATXN7L1 B4GALT1 BEND7 BEST3 BMP6 BPIFA3 BPIFC C14orf180 CACTIN CADM2 CADM4 CAMK2A CBLN4 CCDC171 CCDC200 CCDC88C CCNB1 CCSER1 CD101 CD180 CD99L2 CDH2 CELF2 CENPT CEP112 CEP78 CERS6 CES4A CES5A CFLAR CHODL CLASRP CLDN14 CNNM1 COL26A1 COL8A2 CPAP CPED1 CSRNP3 CTDSPL CTNNBL1 CWC27 CYB5R4 CYP11A1 DCAF8L2 DDRGK1 DDX3X DEFB127 DENND1A DMD DNAJC3 DPH6 DSE DYNLRB1 EBF1 ECE1 EFCAB11 EGLN1 EGR2 ELFN1 ENPP3 EPHA4 EPHB1 EPHB3 ERMN ESR1 EXOC6 F11R F13A1 FAM110B FAM135A FAM13C FAM167A FAM184A FAM199X FAR2 FARS2 FDXR FGF12 FKBP1A FRMD4A FSHR GABBR2 GABPB2 GAL GALNT18 GFOD1 GLI1 GLIS3 GNAS GNPTAB GPX6 GRHL3 GRIK1 GRIK2 GRIN2B GUCY2C H2BC5 H3C6 H4C7 HADH HAUS7 HCAR2 HENMT1 HMCN1 HMGB1 HNRNPUL1 HPSE2 HSPA8 IFT140 IGFBP2 INTS8 KANK1 KCNC4 KCNJ6 KDM2B KIF16B KIF6 KMT2C KRT25 KRT26 L2HGDH LAMA3 LAMB2 LCE2B LHFPL4 LINGO4 LMX1B LRRN2 LSM2 LURAP1L MACROD2 MAML3 MAP2K3 MAPK10 MED13L METTL17 MGST1 MPP4 MROH2B MROH9 MSH2 MSH6 MT-CO2 MTARC1 MTARC2 MTREX NAA40 NACC2 NALCN NCAN NECAB1 NIPAL3 NKAIN4 NLRP13 NLRP9 NOTCH1 NPSR1 NR3C2 NRXN3 NT5C2 NTNG1 NUP205 NXPE1 OBI1 OR5B17 OR5B3 PARD3B PCDHA13 PCDHA6 PDE4D PDE4DIP PDGFRB PGAP2 PHACTR3 PHF20 PKHD1 PLCH1 PLEKHG3 PLIN2 PLPP4 PLXNA2 POU2F2 PPARGC1A PPIP5K2 PPM1H PPP1R12C PRAME PRDM5 PRIM2 PRKCA PRKCH PRPF40A PSORS1C1 PTK2B PTPRG PTPRM RAB6A RAD51B RBBP8 RBM33 RBM39 RBMS1 RCAN2 RCAN3 RCOR1 RHOH RIPOR2 RNASE2 RNASE3 RNLS RPEL1 RYR2 S100A5 SACK1B SAPCD2 SBF2 SCAF8 SCG5 SEMA3A SERINC5 SERP2 SETD3 SFT2D1 SFTA2 SH3PXD2A SH3PXD2B SH3RF2 SIGLEC15 SIL1 SIRPA SKIC3 SLC16A9 SLC22A14 SLC25A13 SLC25A53 SLC27A2 SLC2A14 SLC2A3 SLC39A11 SLCO3A1 SLCO5A1 SLIRP SMAD3 SMAD5 SMG7 SMIM13 SNUPN SNW1 SNX29 SPC24 SRGAP2 SRSF7 SSUH2 ST6GAL1 ST6GALNAC3 ST7 ST8SIA2 STPG1 TAF4B TASP1 TCF3 TCF4 TENM2 TENM4 TIMM10B TJP2 TMEM170A TMEM43 TNS3 TONSL TRABD2A TRPC6 TSEN15 TSPAN14 TTC39C TTC7B TXNDC16 UGGT2 URI1 VMP1 WDSUB1 ZBTB8A ZEB2 ZFP64 ZFP82 ZMIZ1 ZNF12 ZNF385D ZNF717 ZNF83

Column: pnas.1716314116.sd09.xlsx-Pre-eclampsia-HGNC_Ensembl_ID_supplied_by_Ensembl
Genes (1190): AADACL4 AAMDC AASDH ABCA1 ABCA3 ABCA7 ABCC10 ABCC3 ABCD4 ABHD2 ABLIM2 ABR ACAA2 ACACA ACADSB ACAN ACOT13 ACVR1C ADAM10 ADAM12 ADAM22 ADAMTS10 ADAMTS16 ADAMTS17 ADAMTS19 ADAMTS20 ADAMTS3 ADAMTS5 ADAMTS6 ADAP1 ADCY7 ADGB ADGRB3 ADGRG3 ADGRL3 ADGRV1 ADORA1 ADTRP AGAP1 AGAP3 AGPAT4 AGPAT5 AHCTF1 AHCY AHDC1 AIDA AIMP2 AKAP7 AKR1C1 AKR1C4 ALDH7A1 ALK ALX4 AMPD1 AMPD2 AMTN AMY2B ANAPC4 ANKHD1 ANKRD18A ANKRD27 ANKRD49 ANKS4B ANO2 AOAH AOC1 AP3B2 AP3D1 APBA2 APBB1IP APBB3 APOO APTX ARHGAP17 ARHGAP26 ARHGAP42 ARHGAP45 ARHGAP6 ARHGEF10L ARHGEF12 ARHGEF15 ARHGEF3 ARHGEF37 ARL17B ARL6IP6 ARMC3 ARMC7 ARMCX4 ARMH1 ART4 ASAP1 ASB18 ASIC2 ASPHD2 ASTN2 ATP10A ATP10B ATP2B2 ATP6V0D1 ATP6V1B1 ATP8A2 ATXN1 ATXN7L1 AUH AUTS2 B4GALNT3 B4GALT1 B4GALT7 BCAS2 BCL2L14 BCOR BEAN1 BEND7 BEST3 BLK BMP6 BNC2 BPIFA3 BPIFC BRD2 BRINP1 BRSK1 C10orf90 C14orf180 C16orf90 C1orf105 C1orf174 C22orf42 C4orf51 C6 C6orf15 C8orf34 C9orf85 CABLES1 CACNA1A CACNA1D CACNA1F CACNA2D4 CACNG4 CACTIN CADM2 CADM4 CADPS CAMK1D CAMK2A CAMKK1 CAMTA1 CAPN13 CAPN14 CARD6 CATSPERE CATSPERQ CAVIN4 CBFB CBLN4 CBX7 CCDC102B CCDC148 CCDC171 CCDC200 CCDC30 CCDC33 CCDC88C CCNB1 CCR4 CCSER1 CD101 CD180 CD1A CD36 CD82 CD99L2 CDC42EP1 CDH12 CDH13 CDH2 CDH20 CDH26 CDH4 CDHR3 CDIN1 CDK19 CDKAL1 CDKL1 CDKL3 CDS2 CELF2 CELSR1 CENPH CENPT CEP112 CEP78 CERS6 CES4A CES5A CFAP100 CFAP299 CFAP65 CFAP77 CFDP1 CFLAR CGNL1 CHAF1A CHCHD3 CHD1 CHD9 CHIT1 CHODL CHRM3 CHST11 CIMAP2 CIT CLASP1 CLASRP CLDN14 CLEC17A CLGN CLIC1 CLMN CLMP CLN5 CNBD2 CNGB1 CNIH3 CNNM1 CNTLN CNTN5 CNTN6 CNTNAP2 COBL COBLL1 COL16A1 COL22A1 COL26A1 COL28A1 COL5A1 COL5A2 COL8A2 COL9A1 COL9A3 COQ4 CORO2A CPA6 CPAP CPED1 CPNE4 CPNE8 CPO CPXM2 CRACD CREM CRLF2 CRYL1 CSDE1 CSMD1 CSMD2 CSNK1A1 CSRNP3 CTCF CTDSPL CTDSPL2 CTNNA2 CTNNA3 CTNNBL1 CTNND2 CTPS2 CTRL CWC27 CYB5R2 CYB5R4 CYP11A1 CYP27C1 CYP2A7 CYP4F12 DAAM2 DAB1 DARS2 DCAF8L2 DCC DDAH1 DDAH2 DDRGK1 DDX3X DECR2 DEFB127 DEFB128 DENND1A DENND2C DENND3 DGKD DGKK DHCR24 DHX57 DIAPH2 DIO2 DLG2 DLGAP3 DMD DNAH5 DNAH7 DNAH8 DNAJA1 DNAJB6 DNAJC25 DNAJC25-GNG10 DNAJC3 DOCK1 DOCK3 DPH6 DPP10 DPP6 DPY30 DSE DYNLRB1 DZIP1 DZIP3 EBF1 ECE1 ECPAS ECRG4 EDAR EDC4 EDIL3 EFCAB11 EGFLAM EGLN1 EGR2 EIF2AK1 EIF2B5 ELFN1 ELP6 ENPP3 ENTREP2 EPAS1 EPB41L3 EPCAM EPDR1 EPHA4 EPHB1 EPHB2 EPHB3 EPO EPSTI1 ERBB4 ERC2 ERCC1 ERG ERMN ESR1 ETFA EXOC6 EXOC6B EYS F11R F13A1 FAM110B FAM135A FAM135B FAM13C FAM167A FAM184A FAM199X FAM241A FAM3C FAR2 FARS2 FAT4 FBLN1 FBN1 FBXL20 FBXL8 FDXR FER FGD2 FGD4 FGF12 FGF13 FGGY FHIT FHL1 FIP1L1 FIRRM FKBP1A FKBP5 FLNA FLT4 FMN2 FNIP2 FOSL2 FOXN3 FOXP1 FRMD4A FRMD5 FRMD7 FSHR FXR1 FYB2 FYN GAB2 GABBR2 GABPB1 GABRB1 GABRG3 GADL1 GAL GALNT13 GALNT18 GALNT2 GCNT2 GDF15 GEMIN6 GFOD1 GFOD2 GFRA2 GINS2 GLI1 GLI2 GLIS3 GLRB GMDS GMEB2 GMNN GMPS GNAO1 GNAS GNGT1 GNPTAB GOLGA8A GOLT1B GPBP1L1 GPC5 GPC6 GPR158 GPRC5D GPSM1 GPX5 GPX6 GRAMD2B GRHL2 GRHL3 GRID1 GRIK1 GRIK2 GRIK5 GRIP1 GRM7 GRM8 GSS GSTCD GTF2H4 GUCY2C H2BC5 H2BC8 H3C6 H4C7 HADH HAUS7 HCAR2 HEBP1 HECW2 HENMT1 HGFAC HHLA1 HLA-DMB HMCN1 HMGB1 HNRNPUL1 HPN HPSE2 HS6ST3 HSD17B2 HSD17B3 HSD3B1 HSPA8 HYDIN IFFO2 IFI44 IFT140 IFT38 IGFBP2 IGFN1 IGLON5 IGSF10 IL17B IL1RAP IL36R INF2 INSC INSL4 INTS8 IPCEF1 IQCF1 IQCF3 IQCK IRAG2 ITGA1 ITGA11 ITGAM ITGB8 ITPRID1 JAK3 KANK1 KAZN KCNA2 KCNAB1 KCNC4 KCNH1 KCNH8 KCNJ12 KCNJ6 KCNK12 KCNK13 KCNMB3 KCNS3 KCNV2 KDELR1 KDM2B KDR KIAA1217 KIF16B KIF1A KIF26B KIF4B KIF5C KIF6 KIFAP3 KIR3DL2 KLF13 KLHL27 KMT2C KRT25 KRT26 KRTAP2-2 KSR2 KYNU L2HGDH LAD1 LAMA3 LAMC1 LAMP3 LARGE1 LARP1 LBH LCE2B LCN1 LDLR LDLRAD3 LDLRAP1 LEF1 LEKR1 LHFPL3 LILRA1 LIMCH1 LINGO4 LMX1B LPIN1 LPXN LRIG1 LRMDA LRP1 LRP1B LRRC27 LRRC49 LRRN1 LRRN2 LSAMP LSM2 LSP1 LURAP1L LYSMD3 MACF1 MACROD2 MAEA MAGOHB MAML2 MAML3 MAN1A1 MANBA MAP1LC3A MAP2 MAP2K3 MAP3K14 MAPK10 MARK1 MAX MBP MCF2 MCM9 MDGA1 MECOM MED12L MED13L MEF2A MEGF11 MEIS1 MEPE METTL17 METTL3 MGST1 MICALL2 MICB MMP17 MMP20 MMP26 MOG MPP4 MPP7 MREG MROH2B MROH5 MROH9 MSH2 MSH6 MSRA MTARC1 MTARC2 MTHFD2L MTMR10 MTMR7 MTREX MTSS1 MUSK MYCBP2 MYH13 MYH15 MYH7 MYLK MYLK4 MYO15B MYO1E MYO5B MYT1L NAA40 NAALADL2 NACC2 NALCN NAPB NAV2 NBEA NBPF1 NCALD NCAN NCF2 NCK2 NCKAP5 NCOA1 NCOR2 NCR3LG1 NDST4 NDUFB3 NEBL NECAB1 NEGR1 NELL1 NFATC2 NFATC3 NFIA NFIB NFIX NHEJ1 NHS NIN NIPAL3 NIPBL NKAIN2 NKAIN4 NKD2 NKX1-1 NKX6-2 NLGN1 NLRP13 NMBR NOTCH1 NPAS3 NPDC1 NPR3 NPSR1 NR3C2 NRAS NRG1 NRG3 NRXN3 NT5C2 NTMT1 NTN1 NTNG1 NTNG2 NTRK2 NTSR1 NUB1 NUP153 NUP205 NUP210 NVL NXPE1 OAZ3 OBI1 OLFML1 OPRM1 OR5B17 OR5B3 OR8B12 OR9Q1 OSBPL10 OSBPL6 P3H2 P4HA3 PACSIN2 PADI1 PAIP2 PAK2 PALLD PALM2AKAP2 PAM PAPSS2 PARD3 PARD3B PARVB PAX7 PBX1 PCCB PCDH15 PCDH9 PCDHA13 PCDHA6 PCDHA9 PCDHB11 PCDHB3 PCDHGA1 PCNX2 PCYT1B PDE11A PDE1A PDE2A PDE3A PDE4DIP PDE7A PDE7B PDGFRB PDGFRL PDLIM1 PDPN PDZRN3 PEDS1-UBE2V1 PFKFB3 PFKP PGAP1 PGAP2 PGM1 PGM5 PGR PHACTR1 PHACTR3 PHAF1 PHEX PHF14 PHF20 PHF6 PHLDB3 PHLPP1 PIGZ PIK3CA PIRT PITRM1 PKHD1 PKNOX2 PLCD3 PLCG2 PLCH1 PLCL1 PLCXD2 PLCXD3 PLEKHA5 PLEKHA7 PLEKHG3 PLEKHG6 PLIN2 PLPP1 PLPP4 PLSCR4 PLXDC1 PLXNA2 PNKD POF1B PPARGC1A PPFIBP2 PPIP5K2 PPM1H PPM1N PPP1R12C PPP2R2C PRAME PRDM16 PRDM2 PREX1 PRICKLE1 PRIM2 PRIMA1 PRKAG2 PRKCA PRKCB PRKCH PRKG1 PRKN PRMT7 PRPF40A PRSS12 PRTFDC1 PRUNE2 PSG6 PSG8 PSME4 PSORS1C1 PTBP2 PTGFRN PTK2B PTP4A3 PTPN23 PTPRD PTPRG PTPRM PUM2 PYROXD1 RAB11FIP3 RAB3C RAB6A RABGAP1L RAD51B RALGDS RANBP10 RANBP17 RAP1GDS1 RARB RASGRF2 RASGRP3 RASSF5 RASSF6 RBBP8 RBFOX1 RBFOX3 RBM15 RBM15B RBM20 RBM33 RBM34 RBM39 RBMS1 RBMS3 RCAN2 RCAN3 RCOR1 RDH10 RECQL RELN RFTN1 RGMA RGS6 RGS7 RHOH RIGI RIMBP2 RIMS1 RIMS3 RIOK1 RIPOR1 RIPOR2 RNASE2 RNASE3 RNF125 RNF13 RNF44 RNLS ROBO1 ROBO2 ROR2 RORA RORC RP1L1 RPLP1 RPS6KA2 RSPO2 RSU1 RTL1 RTN4R RTTN RXRA RYR2 S100A5 SACK1B SAPCD2 SASH1 SBF2 SCAF8 SCFD2 SCG5 SCGN SCML4 SCYL3 SDK1 SDK2 SEC24D SEMA3A SEMA5A SENP5 SEPTIN11 SERINC5 SERP2 SETBP1 SETD3 SEZ6L SFRP1 SFT2D1 SFTA2 SGPP2 SH2B2 SH3D19 SH3GL2 SH3GLB1 SH3PXD2A SH3PXD2B SH3RF2 SHB SHISA6 SHISAL1 SIAH3 SIDT1 SIGLEC15 SIKE1 SIL1 SIRPA SKIC3 SLC12A3 SLC12A4 SLC13A5 SLC14A2 SLC15A1 SLC16A4 SLC16A5 SLC16A9 SLC1A1 SLC1A2 SLC1A3 SLC22A10 SLC22A14 SLC24A3 SLC25A13 SLC25A23 SLC25A53 SLC26A8 SLC27A2 SLC29A3 SLC2A14 SLC2A3 SLC30A6 SLC38A11 SLC38A4 SLC39A11 SLC41A2 SLC47A1 SLC4A10 SLC4A9 SLC5A7 SLC6A18 SLC6A2 SLC7A6 SLC7A6OS SLC8A3 SLC9A5 SLC9A9 SLCO3A1 SLCO5A1 SLIRP SMAD3 SMAD5 SMAD7 SMAP1 SMARCA1 SMG7 SMIM13 SMOC1 SMU1 SMYD2 SMYD3 SNAPC1 SNAPC3 SNCAIP SNUPN SNW1 SNX13 SNX29 SORCS2 SORCS3 SORD SOS2 SOX5 SPATA6 SPC24 SPEF2 SPHKAP SPIN1 SPMIP2 SPMIP3 SPNS2 SPOCD1 SPOCK3 SPRN SPTLC3 SRGAP3 SRSF7 SSH2 SSUH2 ST6GAL1 ST6GALNAC3 ST7 ST8SIA2 STAU2 STK32B STK32C STOX2 STPG1 STX7 STXBP6 SUCLG1 SULF1 SUMF1 SUPT3H SUSD6 SV2C SVIL SYN2 SYNPR SYT14 TAF4B TAFA1 TAFA5 TAPBP TASP1 TBC1D1 TBC1D10B TBC1D19 TBC1D2 TBC1D5 TCERG1L TCF7L1 TCF7L2 TDRD12 TDRD7 TDRKH TENM1 TENM2 TENM3 TENM4 TESMIN THEM5 THSD7B TIAM1 TIAM2 TIMM10B TJP2 TMCO4 TMEFF1 TMEM108 TMEM117 TMEM132C TMEM132D TMEM160 TMEM163 TMEM170A TMEM212 TMEM266 TMEM35B TMEM43 TMEM86A TMIGD3 TMSB15B TMTC3 TNFAIP2 TNFRSF19 TNFRSF8 TNIK TNN TNR TNS1 TNS3 TONSL TP63 TPCN2 TPK1 TPO TPPP TRABD2A TRAPPC9 TRDN TRHDE TRIM22 TRIM39-RPP21 TRIM40 TRIM5 TRMT44 TRPC6 TRPV3 TRUB2 TSEN15 TSHZ2 TSPAN14 TSPAN18 TSSC4 TTC39C TTC6 TTC7B TTLL12 TTLL7 TUBGCP5 TXNDC16 TXNIP TXNRD2 TYRP1 TYW1B UBE2F UBXN4 UCK1 UGGT2 UGT2A3 UMODL1 UNC13C UNC5D URI1 USP10 USP13 USP29 USP34 USP43 UVRAG VARS2 VAV2 VAX2 VCPKMT VDR VIT VMP1 VSIG10L VTI1A VXN WDFY1 WDR37 WDR70 WDSUB1 WHRN WNK1 WWC3 WWOX XDH XRCC2 XRN2 YEATS4 YWHAG ZBTB37 ZBTB8A ZC3H11D ZC3HC1 ZCCHC18 ZCCHC4 ZDHHC11 ZEB2 ZFC3H1 ZFP64 ZFP82 ZFPM1 ZFPM2 ZMIZ1 ZNF12 ZNF217 ZNF30 ZNF326 ZNF362 ZNF365 ZNF385D ZNF432 ZNF483 ZNF521 ZNF528 ZNF575 ZNF614 ZNF616 ZNF667 ZNF701 ZNF717 ZNF808 ZNF83 ZNF841

Column: pnas.1716314116.sd09.xlsx-Idiopathic-PTB-Hugo_Symbol
Genes (23): ADAMTSL3 BICRAL CCDC125 CNNM4 CTNNA3 DCTN6 DRD5 FRMD4A IQCJ-SCHIP1 KCNJ12 LEPROTL1 MALRD1 MBOAT4 PHLDB2 PLCD1 PLCL2 PLCXD2 PPFIA1 SARAF SLC1A2 SMARCD3 ST6GALNAC3 UNC13C

Column: pnas.1716314116.sd09.xlsx-Idiopathic-PTB-HGNC_Previous_Symbols
Genes (7): BICRAL CNNM4 DRD5 FRMD4A MBOAT4 PLCL2 ST6GALNAC3

Column: pnas.1716314116.sd09.xlsx-Idiopathic-PTB-HGNC_Ensembl_ID_supplied_by_Ensembl
Genes (20): ADAMTSL3 BICRAL CCDC125 CNNM4 CTNNA3 DCTN6 DRD5 FRMD4A KCNJ12 LEPROTL1 MBOAT4 PHLDB2 PLCD1 PLCL2 PLCXD2 PPFIA1 SLC1A2 SMARCD3 ST6GALNAC3 UNC13C

Column: pnas.1716314116.sd09.xlsx-Placenta-related-Hugo_Symbol
Genes (17): ADAMTS4 BANK1 CLEC19A CPAMD8 DACH1 DEDD ENTREP2 ETFA FAM209B FCER1G GLI3 KLHDC9 NBPF1 NECTIN4 NOVA1 SLC39A8 SYTL3

Column: pnas.1716314116.sd09.xlsx-Placenta-related-HGNC_Ensembl_ID_supplied_by_Ensembl
Genes (16): ADAMTS4 CLEC19A CPAMD8 DACH1 DEDD ENTREP2 ETFA FAM209B FCER1G GLI3 KLHDC9 NBPF1 NECTIN4 NOVA1 SLC39A8 SYTL3

Column: pnas.1716314116.sd09.xlsx-Uterine-related-Hugo_Symbol
Genes (454): ABCA13 ABCA5 ABCC4 ABCG1 ABCG5 ACSS3 ACYP2 ADCK1 ADCY5 ADGRL2 ADORA1 AHCY AK3 AK8 AKAP19 AKR1C3 ALDH1A3 ALPK2 ANGPTL3 ANK3 ANKRD11 ANKRD6 ANO10 ANTXR1 APLP2 ARHGAP10 ARHGAP18 ARHGEF17 ARID1B ARL17B ARNT2 ARRDC4 ASB4 ATF3 ATG7 ATP10A ATP13A4 ATP1B3 B3GAT2 BANK1 BANP BDH2 BNC2 C1orf21 C1orf52 CAAP1 CACNA1C CACUL1 CADM2 CADPS CAPN13 CAPRIN2 CATSPERT CAV3 CBLN2 CCDC12 CCDC146 CCDC68 CCNO CD163L1 CD1E CD79A CDH11 CDH4 CDH8 CDH9 CDIN1 CDKAL1 CEACAM6 CELF2 CENATAC CEP112 CEP170B CFB CGNL1 CHD9 CHN2 CHRM3 CHST11 CLSTN1 CLSTN2 CLTC CMIP CNOT1 CNTN4 CNTNAP5 COG7 COL24A1 COL4A4 CORO2B CREB3L2 CRHR2 CSMD1 CSTF3 CTDSPL CTNNA3 CTNNBIP1 CYTH1 CYTH3 DAB2IP DACH2 DAG1 DCPS DDHD2 DDX60L DEFB125 DEPDC5 DGCR2 DGKI DIAPH2 DLG2 DMD DMRT2 DNAJC6 DNAL1 DNER DOCK1 DOCK7 DST DYNC2LI1 DZANK1 EDARADD EEFSEC EHF EIF2B5 EIF2D ELMO1 ELMO2 EMC8 ENOX1 ENPP6 ENTPD6 ENTREP1 ENTREP2 ERG ETFA EXT1 F5 FAM171A1 FAM91A1 FANK1 FARP1 FBLN2 FBXL20 FBXW7 FER1L6 FFAR3 FGF12 FHIT FMNL2 FNDC3B FOXP1 FOXR1 FRMD4A FYN GALNT16 GALNT18 GALNTL6 GARIN1B GCSAML GFOD2 GFRA4 GGCT GLIS3 GLS GLT6D1 GLYR1 GMDS GPC3 GPC5 GPR158 GPX6 GRAMD1A GRAMD1B GRAMD2B GRID1 GRID2 GRIK2 GRK3 GRK5 GRM1 GRM7 GRM8 GRXCR1 GSDME GSTCD GUCY2D HACD2 HDGFL2 HERC1 HIPK3 HS3ST4 IFT74 IGSF6 IHO1 INPP5F IPMK IREB2 IRX2 ITGBL1 ITPK1 ITPKB JADE1 JAG1 JHY KANK1 KCNAB1 KCNH1 KCNJ12 KCNQ1 KCNS3 KIAA1217 KIAA1549 KIDINS220 KIF16B KIF1B KIF6 KIRREL1 KIRREL3 KPNA1 KRCC1 KRT23 LARGE1 LBH LCP2 LDLRAD4 LINGO2 LINS1 LMTK2 LNPK LPO LRCH1 LRRC19 LRRC4C LRRC8A LSAMP LTBP4 LZTS1 MAD1L1 MAGED2 MAGI1 MAGI2 MAML3 MAN1A2 MAN2A2 MANBA MAP2K3 MAST3 MBTPS1 ME3 MED1 MEGF10 MEGF11 METTL9 MGAT4C MGAT5 MID1 MIDEAS MINAR2 MINDY3 MIX23 MLF2 MROH8 MRPL37 MS4A4A MTUS2 MYLK4 MYO16 MYO5B MYO5C NAB1 NAF1 NALCN NAV2 NBEA NBPF1 NDRG1 NDST3 NENF NETO1 NFAT5 NFIB NHLRC2 NKAIN2 NOS1 NPAS3 NPSR1 NRCAM NRG3 NRIP2 NRXN1 NT5DC3 NTNG1 NTRK1 NTRK2 NXPE1 NYNRIN OBP2B OR6K3 OR6K6 PAK2 PAK5 PALM2AKAP2 PARP10 PATJ PCDH11X PCDH15 PCLO PDE1A PDE3B PDE4D PDE4DIP PDIA4 PEX11G PEX14 PHACTR2 PIK3C2G PIK3R6 PISD PKHD1 PKN3 PKP2 PKP4 PMEPA1 PPM1E PPM1H PPM1L PRDM6 PRICKLE1 PRIM2 PRKCE PRKCZ PRMT8 PTPRM PTPRQ PTPRR PYGB RAB3C RAC1 RAD21L1 RASSF5 RBFOX1 RBL1 RBPMS RFLNA RGS12 RGS7 RMND5A RNF150 RNF220 RNMT ROBO2 RORA RPAP1 RPRD1A RPS6KA2 RUBCNL RYBP SAE1 SAMTOR SAXO1 SCARA5 SCD5 SEC31A SECISBP2L SEMA3A SEMA6A SERP2 SETBP1 SETD5 SFI1 SGCZ SH3BP5 SHFL SHISA9 SKI SLAIN1 SLC15A4 SLC17A8 SLC20A1 SLC22A16 SLC39A11 SLC60A2 SLC9A9 SLCO3A1 SMG5 SNRK SNX2 SNX24 SNX29 SORCS2 SPATA45 SPMIP10 SPOCK1 SPTLC3 ST3GAL4 ST6GALNAC5 STAB2 STAT4 STT3B STX8 SUGCT SVOPL SYT17 TACR3 TAFA5 TATDN3 TENT4A TGIF1 THRB TICAM2 TMEM125 TMEM132B TMEM132D TMEM163 TMEM213 TRANK1 TRHDE TRIM2 TRIML2 TRPM1 TRPM3 TTC28 TXNDC8 TYW1B UBASH3B UBE2D1 UBE2F UBE2L6 UBE4B UNC5C USP31 USP47 VDAC1 VGLL4 VMP1 VPS35L VPS41 VPS4A WASHC5 WFDC1 WWOX XKR5 ZBED5 ZBTB2 ZBTB20 ZBTB46 ZDHHC11 ZDHHC14 ZFPM2 ZFR2 ZNF366 ZNF79 ZSCAN5A

Column: pnas.1716314116.sd09.xlsx-Uterine-related-HGNC_Previous_Symbols
Genes (100): ADGRL2 AK8 AKR1C3 ALDH1A3 ANGPTL3 ANO10 APPL2 ARL17B ATG7 ATP10A BDH2 CAAP1 CACUL1 CADM2 CAPRIN2 CCNO CD79A CELF2 CEP112 CEP170B CLTC CNOT1 CTDSPL CYTH1 CYTH3 DDHD2 DMD DNAL1 DST ENTREP1 FAM171A1 FFAR3 FGF12 FMNL2 FRMD4A GALNT16 GALNT18 GARIN1B GCSAML GLIS3 GLT6D1 GPC3 GPX6 GRAMD1A GRIK2 GRK5 GRXCR1 IFT74 KANK1 KIF16B KIF6 LCP2 LDLRAD4 LINGO2 LINS1 LRCH1 LRRC8A MAGI1 MAML3 MAP2K3 MINDY3 MTUS2 NALCN NDRG1 NPSR1 NXPE1 NYNRIN PCDH11X PDE4D PDE4DIP PHACTR2 PIK3R6 PKHD1 PMEPA1 PPM1H PRIM2 PTPRM PTPRQ RNF220 RUBCNL SAXO1 SCD5 SEC31A SEMA3A SEMA6A SERP2 SLAIN1 SLC17A8 SLC20A1 SLC39A11 SLCO3A1 SNX29 ST6GALNAC5 TENT4A TRPM1 UBE2D1 VMP1 WASHC5 ZBTB20 ZFR2

Column: pnas.1716314116.sd09.xlsx-Uterine-related-HGNC_Ensembl_ID_supplied_by_Ensembl
Genes (440): ABCA13 ABCA5 ABCC4 ABCG1 ABCG5 ACSS3 ACYP2 ADCY5 ADGRL2 ADORA1 AHCY AK3 AK8 AKAP19 AKR1C3 ALDH1A3 ALPK2 ANGPTL3 ANK3 ANKRD11 ANKRD6 ANO10 ANTXR1 APLP2 ARHGAP10 ARHGAP18 ARHGEF17 ARID1B ARL17B ARNT2 ARRDC4 ASB4 ATF3 ATG7 ATP10A ATP13A4 ATP1B3 B3GAT2 BANP BDH2 BNC2 C1orf21 C1orf52 CAAP1 CACNA1C CACUL1 CADM2 CADPS CAPN13 CAPRIN2 CATSPERT CAV3 CBLN2 CCDC12 CCDC146 CCDC68 CCNO CD163L1 CD1E CDH11 CDH4 CDH8 CDH9 CDIN1 CDKAL1 CEACAM6 CELF2 CENATAC CEP112 CEP170B CFB CGNL1 CHD9 CHRM3 CHST11 CLSTN1 CLSTN2 CLTC CMIP CNOT1 CNTN4 CNTNAP5 COG7 COL24A1 COL4A4 CORO2B CREB3L2 CRHR2 CSMD1 CSTF3 CTDSPL CTNNA3 CTNNBIP1 CYTH1 CYTH3 DAB2IP DACH2 DAG1 DCPS DDX60L DEFB125 DEPDC5 DGCR2 DGKI DIAPH2 DLG2 DMD DMRT2 DNAJC6 DNAL1 DNER DOCK1 DOCK7 DST DYNC2LI1 DZANK1 EDARADD EEFSEC EHF EIF2B5 EIF2D ELMO1 ELMO2 EMC8 ENOX1 ENPP6 ENTPD6 ENTREP1 ENTREP2 ERG ETFA EXT1 F5 FAM171A1 FAM91A1 FANK1 FARP1 FBLN2 FBXL20 FER1L6 FFAR3 FGF12 FHIT FMNL2 FNDC3B FOXP1 FOXR1 FRMD4A FYN GALNT16 GALNT18 GALNTL6 GARIN1B GARS1 GCSAML GFOD2 GFRA4 GGCT GLIS3 GLS GLT6D1 GLYR1 GMDS GPC3 GPC5 GPR158 GPX6 GRAMD1A GRAMD1B GRAMD2B GRID1 GRID2 GRIK2 GRK3 GRK5 GRM1 GRM7 GRM8 GRXCR1 GSDME GSTCD GUCY2D HACD2 HERC1 HIPK3 HS3ST4 IFT74 IGSF6 IHO1 INPP5F IPMK IREB2 IRX2 ITGBL1 ITPK1 ITPKB JAG1 JHY KANK1 KCNAB1 KCNH1 KCNJ12 KCNQ1 KCNS3 KIAA1217 KIAA1549 KIDINS220 KIF16B KIF1B KIF6 KIRREL1 KIRREL3 KPNA1 KRCC1 KRT23 LARGE1 LBH LCP2 LDLRAD4 LINGO2 LINS1 LMTK2 LNPK LPO LRCH1 LRRC19 LRRC4C LRRC8A LSAMP LTBP4 LZTS1 MAD1L1 MAGED2 MAGI1 MAGI2 MAML3 MAN1A2 MAN2A2 MANBA MAP2K3 MAST3 MBTPS1 ME3 MED1 MEGF10 MEGF11 METTL9 MGAT4C MGAT5 MID1 MIDEAS MINAR2 MINDY3 MIX23 MLF2 MROH8 MRPL37 MS4A4A MTUS2 MYLK4 MYO16 MYO5B MYO5C NAB1 NAF1 NALCN NAV2 NBEA NBPF1 NDRG1 NDST3 NENF NETO1 NFAT5 NFIB NHLRC2 NKAIN2 NOS1 NPAS3 NPSR1 NRCAM NRG3 NRIP2 NRXN1 NT5DC3 NTNG1 NTRK1 NTRK2 NXPE1 NYNRIN OBP2B OR6K3 OR6K6 PAK2 PAK5 PALM2AKAP2 PARP10 PATJ PCDH11X PCDH15 PCLO PDE1A PDE3B PDE4DIP PDIA4 PEX11G PEX14 PHACTR2 PIK3C2G PIK3R6 PISD PKHD1 PKN3 PKP2 PKP4 PMEPA1 PPM1E PPM1H PPM1L PRDM6 PRICKLE1 PRIM2 PRKCE PRKCZ PRMT8 PTPRM PTPRQ PTPRR PYGB RAB3C RAC1 RAD21L1 RASSF5 RBFOX1 RBL1 RBPMS RGS12 RGS7 RMND5A RNF150 RNF220 RNMT ROBO2 RORA RPAP1 RPRD1A RPS6KA2 RUBCNL RYBP SAE1 SAMTOR SAXO1 SCARA5 SCD5 SEC31A SECISBP2L SEMA3A SERP2 SETBP1 SETD5 SFI1 SGCZ SH3BP5 SHFL SHISA9 SKI SLAIN1 SLC15A4 SLC17A8 SLC20A1 SLC22A16 SLC39A11 SLC60A2 SLC9A9 SLCO3A1 SMG5 SNRK SNX2 SNX24 SNX29 SORCS2 SPOCK1 SPTLC3 ST3GAL4 ST6GALNAC5 STAB2 STAT4 STT3B STX8 SVOPL SYT17 TACR3 TAFA5 TATDN3 TENT4A TGIF1 THRB TICAM2 TMEM125 TMEM132D TMEM163 TMEM213 TRANK1 TRHDE TRIM2 TRIML2 TRPM1 TRPM3 TTC28 TXNDC8 TYW1B UBASH3B UBE2D1 UBE2F UBE2L6 UBE4B UNC5C USP31 USP47 VDAC1 VGLL4 VMP1 VPS35L VPS41 VPS4A WASHC5 WFDC1 WWOX XKR5 ZBED5 ZBTB2 ZBTB20 ZBTB46 ZDHHC11 ZDHHC14 ZFPM2 ZFR2 ZNF366 ZNF79 ZSCAN5A

Column: pnas.1716314116.sd09.xlsx-Cervix-related-Hugo_Symbol
Genes (222): AADAT ABCA3 ABHD2 ABR ACAT1 ACVR2A ADAMTS14 ADAMTSL1 AKAP17A ALPL ANKRD12 ANKRD33B ANKRD55 ARHGAP23 ASCL4 ATCAY ATP9A BCAP29 BCOR BPIFC BRWD3 C11orf65 C12orf75 CAAP1 CBL CCDC15 CCDC66 CCDC81 CCND2 CCNL1 CD34 CDH13 CHD2 CHL1 CHSY3 CLEC2B CLK4 COL23A1 COPS7B CPB1 CPQ CSMD1 CSMD2 CTDSPL CTNNA3 CTSO CTTNBP2 CUL5 DBX2 DDX60L DEFA5 DHCR24 DHX36 DIAPH2 DMD DOCK1 DORIP1 EBF1 EGFLAM EIF5 ELMO1 EPHB1 EPHB2 ERC1 ESR1 ESRRB FAAP100 FARP2 FERMT2 FGF4 FHIP1A FHOD3 FRMD4A FUT9 FXN GALR3 GCAT GCH1 GCNT1 GLI3 GLUL GLYR1 GNPAT GOLPH3 GRIK3 GRIN2B GSC2 GXYLT1 HDAC9 HDLBP HNMT HORMAD2 IGSF21 IL5RA JADE1 JAKMIP3 KCNE4 KCNIP1 KCNJ12 KCNK6 KCNN2 KIAA0825 KIAA1217 KIF1A KLK2 LAMA1 LAMA4 LILRA1 LRRC28 LRRTM4 LSM3 LTA4H LYPD2 MACROD2 MAP3K5 MARK1 MDH1B ME3 MEIS2 MGMT MICAL3 MIMS1 MLLT1 MMEL1 MR1 MTA3 MTPN MYDGF MYO5B NAP1L4 NARS2 NAV3 NBEA NCF2 NELL2 NPAT NR3C1 NRXN3 NTNG1 NUP133 OPLAH ORC4 PABPC1L PAGE1 PAK5 PARD3 PCED1B PDCD6IP PDE4DIP PDGFC PITPNC1 PPFIBP1 PPHLN1 PPL PRDM4 PRELID2 PRIM2 PRKDC PRLR PRRT3 PSMB6 PTPN14 PTPRD QTMAN RAB30 RAB6A RASGRF2 RASSF2 RBFOX1 RBFOX2 RHOH RHOT2 RNF213 RPF2 RPH3AL RUNX1 RYR2 SCLT1 SDC3 SDK2 SEMA3A SETBP1 SGCZ SH3BP5 SI SLC1A6 SLC5A1 SLIT1 SMG7 SNX19 SOAT1 SPATA16 SRGAP2 STAT4 SUN1 SUPT3H SYK SYNPR TBCK TBX2 TEAD1 TENT5D TET2 TG TLCD3A TMEM135 TNRC6B TPD52 TPTE TRIM43 TRPC4 TRPV1 TSLIG1 TTC7B VAV3 VEPH1 WSCD1 ZNF254 ZNF438 ZNF473 ZNF841 ZW10

Column: pnas.1716314116.sd09.xlsx-Cervix-related-HGNC_Previous_Symbols
Genes (54): ABCA3 ACVR2A ADAMTSL1 BPIFC CAAP1 CBL CLEC2B CTDSPL DEFA5 DHX36 DMD EBF1 EPHB1 ERC1 ESR1 FERMT2 FRMD4A FXN GCNT1 GLUL GRIN2B GSC2 GXYLT1 HDLBP IL5RA KIAA0825 LAMA1 LYPD2 MACROD2 MAP3K5 MIMS1 MMEL1 MR1 NRXN3 ORC4 PABPC1L PAGE1 PCED1B PDE4DIP PRIM2 RAB6A RBFOX2 RHOH RPF2 RYR2 SEMA3A SLC5A1 SLIT1 SMG7 SRGAP2 SUN1 TET2 TRPV1 TTC7B
